Paper: PMC7762334
Gene lists read by software from the paper's tables and supplementary files (Rummagene). Names were converted to human gene symbols, whatever the organism studied; row order is not kept.

Column: genes-11-01467.nxml--Unnamed_5
Caption: 35 of them associated with non-syndromic HL, and 24 genes associated with syndromic HL (**Table 1**)  The Table Indicates the Genes Included in this Study and the Associated PhenotypeTRIOBPCDH23CIB2DFNB31MYO7APCDH15USH1CUSH1GEDN3EDNRBMITFPAX3SNAI2SOX10EYA1SIX1SIX5ADGRV1CLRN1USH2AKCNE1KCNQ1COL11A2SEMA3ESLC26A4WFS1chr1:215827262-215827362chr1:215967733-215967833chr1:216039671-216039771chr1:216064520-216064560chr1:216247426-216247526
Genes (24): MYO7A, CDH23, ACTG1, OTOG, MYO15A, LOXHD1, OTOF, MYO6, TMPRSS3, MITF, GJB2, ADGRV1, STRC, OTOA, COL11A2, TECTA, KCNQ4, SLC26A4, WFS1, POU3F4, SMPX, USH2A, EYA1, EYA4

Column: genes-11-01467.nxml--Unnamed_0
Genes (11): POU3F4, TMPRSS3, COL11A2, OTOG, CDH23, WFS1, LOXHD1, MYO6, SMPX, ESPN, OTOA

Column: genes-11-01467.nxml--Gene
Genes (6): OTOF, TMC1, STRC, GJB2, CDH23, USH2A
